Paper: PMC10710265 (part 2 of 4)
Gene lists read by software from the paper's tables and supplementary files (Rummagene). Names were converted to human gene symbols, whatever the organism studied; row order is not kept.

Column: NIHMS1941929-supplement-5.xlsx-GO_NOLS_dependent_genes-Unnamed_44
Caption: of ZNF692 interactors are ribosomal proteins and rRNA processing factors (Figures 4G and S4E–S4H; **Table S3**)
Genes (16): HNRNPA3, PHB2, RPL12, RPL14, RPL30, RPL38, RPL6, RPL7, RPL8, RPLP0, RPS13, RPS14, RPS18, RPS19, RPS25, RPS3

Column: NIHMS1941929-supplement-5.xlsx-GO_NOLS_dependent_genes-Unnamed_45
Caption: of ZNF692 interactors are ribosomal proteins and rRNA processing factors (Figures 4G and S4E–S4H; **Table S3**)
Genes (12): GTF2B, GTF2F2, H1-0, H1-10, H2AC20, H2AZ2, H2BC18, H2BC21, H4C1, MACROH2A1, MACROH2A2, NPM1

Column: NIHMS1941929-supplement-5.xlsx-GO_NOLS_dependent_genes-Unnamed_46
Caption: of ZNF692 interactors are ribosomal proteins and rRNA processing factors (Figures 4G and S4E–S4H; **Table S3**)
Genes (8): CIRBP, EIF2S1, ELAVL1, NUFIP2, PABPC1, RBM4, STAU1, YBX1

Column: NIHMS1941929-supplement-5.xlsx-GO_NOLS_dependent_genes-Unnamed_47
Caption: of ZNF692 interactors are ribosomal proteins and rRNA processing factors (Figures 4G and S4E–S4H; **Table S3**)
Genes (5): LUC7L, LUC7L2, SNRNP70, SNRPB, U2AF2

Column: NIHMS1941929-supplement-5.xlsx-GO_NOLS_dependent_genes-Unnamed_48
Caption: of ZNF692 interactors are ribosomal proteins and rRNA processing factors (Figures 4G and S4E–S4H; **Table S3**)
Genes (10): ALYREF, FEN1, H4C1, HNRNPA2B1, MACROH2A1, MACROH2A2, NHP2, PPP1CA, PPP1CB, PPP1CC

Column: NIHMS1941929-supplement-5.xlsx-GO_NOLS_dependent_genes-Unnamed_49
Caption: of ZNF692 interactors are ribosomal proteins and rRNA processing factors (Figures 4G and S4E–S4H; **Table S3**)
Genes (14): ALYREF, AURKB, CSNK1A1, FEN1, H4C1, HNRNPA2B1, MACROH2A1, MACROH2A2, NGDN, NHP2, NUP107, PPP1CA, PPP1CB, PPP1CC

Column: NIHMS1941929-supplement-5.xlsx-GO_NOLS_dependent_genes-Unnamed_50
Caption: of ZNF692 interactors are ribosomal proteins and rRNA processing factors (Figures 4G and S4E–S4H; **Table S3**)
Genes (9): H1-0, H1-10, H2AC20, H2AZ2, H2BC18, H2BC21, H4C1, MACROH2A1, MACROH2A2

Column: NIHMS1941929-supplement-5.xlsx-GO_NOLS_dependent_genes-Unnamed_51
Caption: of ZNF692 interactors are ribosomal proteins and rRNA processing factors (Figures 4G and S4E–S4H; **Table S3**)
Genes (5): EBNA1BP2, EIF6, MRTO4, NSA2, RRP15

Column: NIHMS1941929-supplement-5.xlsx-GO_NOLS_dependent_genes-Unnamed_52
Caption: of ZNF692 interactors are ribosomal proteins and rRNA processing factors (Figures 4G and S4E–S4H; **Table S3**)
Genes (5): SNRNP40, SNRPB, SNRPD1, SNRPD2, SNRPD3

Column: NIHMS1941929-supplement-5.xlsx-GO_NOLS_dependent_genes-Unnamed_53
Caption: of ZNF692 interactors are ribosomal proteins and rRNA processing factors (Figures 4G and S4E–S4H; **Table S3**)
Genes (5): RPL27, RPS26, RPS28, SEC61B, SRP9

Column: NIHMS1941929-supplement-5.xlsx-GO_NOLS_dependent_genes-Unnamed_54; NIHMS1941929-supplement-5.xlsx-GO_NOLS_dependent_genes-Unnamed_73
Caption: of ZNF692 interactors are ribosomal proteins and rRNA processing factors (Figures 4G and S4E–S4H; **Table S3**)
Genes (5): SNRPA1, SNRPB, SNRPD1, SNRPD2, SNRPD3

Column: NIHMS1941929-supplement-5.xlsx-GO_NOLS_dependent_genes-Unnamed_59
Caption: of ZNF692 interactors are ribosomal proteins and rRNA processing factors (Figures 4G and S4E–S4H; **Table S3**)
Genes (5): SNRPB, SNRPD1, SNRPD2, SNRPD3, YBX1

Column: NIHMS1941929-supplement-5.xlsx-GO_NOLS_dependent_genes-Unnamed_62
Caption: of ZNF692 interactors are ribosomal proteins and rRNA processing factors (Figures 4G and S4E–S4H; **Table S3**)
Genes (8): CCDC137, EXOSC8, EZR, FBL, MRPL23, MTDH, RAE1, RPP38

Column: NIHMS1941929-supplement-5.xlsx-GO_NOLS_dependent_genes-Unnamed_67
Caption: of ZNF692 interactors are ribosomal proteins and rRNA processing factors (Figures 4G and S4E–S4H; **Table S3**)
Genes (5): EMG1, FBL, IMP3, KRR1, NGDN

Column: NIHMS1941929-supplement-5.xlsx-GO_NOLS_dependent_genes-Unnamed_70
Caption: of ZNF692 interactors are ribosomal proteins and rRNA processing factors (Figures 4G and S4E–S4H; **Table S3**)
Genes (5): PPIH, SNRPB, SNRPD1, SNRPD2, SNRPD3

Column: NIHMS1941929-supplement-5.xlsx-GO_NOLS_dependent_genes-Unnamed_72
Caption: of ZNF692 interactors are ribosomal proteins and rRNA processing factors (Figures 4G and S4E–S4H; **Table S3**)
Genes (6): FBL, FRG1, HNRNPA2B1, NHP2, SMNDC1, U2AF1

Column: NIHMS1941929-supplement-5.xlsx-GO_NOLS_dependent_genes-Unnamed_74
Caption: of ZNF692 interactors are ribosomal proteins and rRNA processing factors (Figures 4G and S4E–S4H; **Table S3**)
Genes (6): SNRPB, SNRPD1, SNRPD2, SNRPD3, TRMT10C, WDR5

Column: NIHMS1941929-supplement-5.xlsx-GO_NOLS_dependent_genes-Unnamed_76
Caption: of ZNF692 interactors are ribosomal proteins and rRNA processing factors (Figures 4G and S4E–S4H; **Table S3**)
Genes (6): GTF2B, GTF2F1, GTF2F2, POLR1C, POLR2C, POLR2E

Column: NIHMS1941929-supplement-5.xlsx-GO_NOLS_dependent_genes-Unnamed_82
Caption: of ZNF692 interactors are ribosomal proteins and rRNA processing factors (Figures 4G and S4E–S4H; **Table S3**)
Genes (5): GTF2B, GTF2F1, GTF2F2, POLR2C, POLR2E

Column: NIHMS1941929-supplement-5.xlsx-GO_NOLS_dependent_genes-Unnamed_83
Caption: of ZNF692 interactors are ribosomal proteins and rRNA processing factors (Figures 4G and S4E–S4H; **Table S3**)
Genes (6): EBNA1BP2, EIF6, HNRNPA2B1, NUMA1, NUP107, PHB2

Column: NIHMS1941929-supplement-5.xlsx-GO_NOLS_dependent_genes-Unnamed_84
Caption: of ZNF692 interactors are ribosomal proteins and rRNA processing factors (Figures 4G and S4E–S4H; **Table S3**)
Genes (15): DPM1, GTF2B, GTF2F1, GTF2F2, MAGT1, POLR1C, POLR2C, POLR2E, RAD18, SNRPB, SNRPD1, SNRPD2, SNRPD3, TRMT10C, WDR5

Column: NIHMS1941929-supplement-5.xlsx-GO_NOLS_dependent_genes-Unnamed_87
Caption: of ZNF692 interactors are ribosomal proteins and rRNA processing factors (Figures 4G and S4E–S4H; **Table S3**)
Genes (6): AURKB, CDC42, MAP4, NUMA1, RAE1, RPS3

Column: NIHMS1941929-supplement-5.xlsx-GO_NOLS_dependent_genes-Unnamed_88
Caption: of ZNF692 interactors are ribosomal proteins and rRNA processing factors (Figures 4G and S4E–S4H; **Table S3**)
Genes (7): AURKB, CSNK1A1, H4C1, MACROH2A1, NGDN, NUP107, PPP1CC

Column: NIHMS1941929-supplement-5.xlsx-GO_NOLS_dependent_genes-Unnamed_94
Caption: of ZNF692 interactors are ribosomal proteins and rRNA processing factors (Figures 4G and S4E–S4H; **Table S3**)
Genes (12): CDC42, EIF4A3, HNRNPAB, NGDN, NUMA1, PPP1CA, PPP1CC, RBM8A, RPL28, RPS6, SRSF10, STAU1

Column: NIHMS1941929-supplement-5.xlsx-GO_NOLS_dependent_genes-Unnamed_95
Caption: of ZNF692 interactors are ribosomal proteins and rRNA processing factors (Figures 4G and S4E–S4H; **Table S3**)
Genes (18): AGPAT5, CDC42, COPA, COPE, DHRS7B, DPM1, HACD3, KPNA2, LRAT, MAGT1, MTDH, RPL27, RPS26, RPS28, SEC61B, SRP9, SSR1, TBL2

Column: NIHMS1941929-supplement-5.xlsx-GO_NOLS_dependent_genes-Unnamed_96
Caption: of ZNF692 interactors are ribosomal proteins and rRNA processing factors (Figures 4G and S4E–S4H; **Table S3**)
Genes (8): EIF4A3, ELAVL1, KPNA2, PHB2, PPP1CA, PPP1CC, RPL22, STAU1

Column: NIHMS1941929-supplement-5.xlsx-GO_NOLS_dependent_genes-Unnamed_98
Caption: of ZNF692 interactors are ribosomal proteins and rRNA processing factors (Figures 4G and S4E–S4H; **Table S3**)
Genes (10): AGPAT5, HACD3, MRPS14, MRPS23, MTDH, MYO1C, NUP107, RAE1, TRA2B, YBX1

Column: NIHMS1941929-supplement-5.xlsx-GO_NOLS_dependent_genes-Unnamed_99
Caption: of ZNF692 interactors are ribosomal proteins and rRNA processing factors (Figures 4G and S4E–S4H; **Table S3**)
Genes (13): CSNK2A1, CSNK2A2, CSNK2B, DPM1, GTF2B, GTF2F1, GTF2F2, POLR1C, POLR2C, POLR2E, PSMD4, RAD18, WDR5

Column: NIHMS1941929-supplement-5.xlsx-GO_NOLS_dependent_genes-Unnamed_100
Caption: of ZNF692 interactors are ribosomal proteins and rRNA processing factors (Figures 4G and S4E–S4H; **Table S3**)
Genes (9): AURKB, CDC42, CSNK1A1, MAP4, NPM1, NUMA1, RAE1, RPS3, SLC25A5

Column: NIHMS1941929-supplement-5.xlsx-GO_NOLS_independent_genes-Unnamed_2
Caption: of ZNF692 interactors are ribosomal proteins and rRNA processing factors (Figures 4G and S4E–S4H; **Table S3**)
Genes (58): ABHD10, AK2, AMMECR1L, CREB1, CSNK1A1, CWC15, DNAJA3, DNAJB6, EMD, ERLIN1, EXOSC2, GLIPR2, GNB1, HSPA1L, INO80E, ITM2C, JUNB, LRPPRC, MAFF, MAGOHB, MCU, MLF2, MRPL14, MRPL4, MRPL46, MRPL55, MRPS17, MRPS2, MRPS21, MRPS25, MRPS26, MRPS27, MRPS5, MTHFD2, NDUFB4, PABPC4, PGAM5, POLDIP3, POLR2H, PPFIA1, PSMC6, PYCR1, RAB13, RANBP1, RBX1, RHOF, RPN1, RTN3, SFXN4, SLC35E1, SMN1, SRP19, STOML2, TAF10, TIMM44, TMEM33, XRCC5, ZNF692

Column: NIHMS1941929-supplement-5.xlsx-GO_NOLS_independent_genes-Unnamed_3
Caption: of ZNF692 interactors are ribosomal proteins and rRNA processing factors (Figures 4G and S4E–S4H; **Table S3**)
Genes (26): ABHD10, AK2, CWC15, DNAJA3, HSPA1L, LRPPRC, MAFF, MCU, MRPL14, MRPL4, MRPL46, MRPL55, MRPS17, MRPS2, MRPS21, MRPS25, MRPS26, MRPS27, MRPS5, MTHFD2, NDUFB4, PGAM5, PYCR1, SFXN4, STOML2, TIMM44

Column: NIHMS1941929-supplement-5.xlsx-GO_NOLS_independent_genes-Unnamed_4
Caption: of ZNF692 interactors are ribosomal proteins and rRNA processing factors (Figures 4G and S4E–S4H; **Table S3**)
Genes (18): EMD, LRPPRC, MCU, MRPL14, MRPL4, MRPL46, MRPL55, MRPS17, MRPS2, MRPS21, MRPS25, MRPS26, MRPS27, MRPS5, NDUFB4, SFXN4, STOML2, TIMM44

Column: NIHMS1941929-supplement-5.xlsx-GO_NOLS_independent_genes-Unnamed_5
Caption: of ZNF692 interactors are ribosomal proteins and rRNA processing factors (Figures 4G and S4E–S4H; **Table S3**)
Genes (17): ABHD10, DNAJA3, HSPA1L, LRPPRC, MRPL14, MRPL4, MRPL46, MRPL55, MRPS17, MRPS2, MRPS21, MRPS26, MRPS27, MRPS5, MTHFD2, PYCR1, TIMM44

Column: NIHMS1941929-supplement-5.xlsx-GO_NOLS_independent_genes-Unnamed_6
Caption: of ZNF692 interactors are ribosomal proteins and rRNA processing factors (Figures 4G and S4E–S4H; **Table S3**)
Genes (22): AK2, EMD, LRPPRC, MCU, MRPL14, MRPL4, MRPL46, MRPL55, MRPS17, MRPS2, MRPS21, MRPS25, MRPS26, MRPS27, MRPS5, NDUFB4, PGAM5, RANBP1, SFXN4, STOML2, TIMM44, TMEM33

Column: NIHMS1941929-supplement-5.xlsx-GO_NOLS_independent_genes-Unnamed_7
Caption: of ZNF692 interactors are ribosomal proteins and rRNA processing factors (Figures 4G and S4E–S4H; **Table S3**)
Genes (18): AK2, MCU, MRPL14, MRPL4, MRPL46, MRPL55, MRPS17, MRPS2, MRPS21, MRPS25, MRPS26, MRPS27, MRPS5, NDUFB4, PGAM5, SFXN4, STOML2, TIMM44

Column: NIHMS1941929-supplement-5.xlsx-GO_NOLS_independent_genes-Unnamed_8; NIHMS1941929-supplement-5.xlsx-GO_NOLS_independent_genes-Unnamed_11; NIHMS1941929-supplement-5.xlsx-GO_NOLS_independent_genes-Unnamed_12
Caption: of ZNF692 interactors are ribosomal proteins and rRNA processing factors (Figures 4G and S4E–S4H; **Table S3**)
Genes (10): MRPL14, MRPL4, MRPL46, MRPL55, MRPS17, MRPS2, MRPS21, MRPS26, MRPS27, MRPS5

Column: NIHMS1941929-supplement-5.xlsx-GO_NOLS_independent_genes-Unnamed_9
Caption: of ZNF692 interactors are ribosomal proteins and rRNA processing factors (Figures 4G and S4E–S4H; **Table S3**)
Genes (16): CWC15, LRPPRC, MAGOHB, MRPL14, MRPL4, MRPL46, MRPL55, MRPS17, MRPS2, MRPS21, MRPS26, MRPS27, MRPS5, PABPC4, SRP19, XRCC5

Column: NIHMS1941929-supplement-5.xlsx-GO_NOLS_independent_genes-Unnamed_10
Caption: of ZNF692 interactors are ribosomal proteins and rRNA processing factors (Figures 4G and S4E–S4H; **Table S3**)
Genes (12): MCU, MRPL14, MRPL4, MRPL46, MRPL55, MRPS17, MRPS2, MRPS21, MRPS26, MRPS27, MRPS5, NDUFB4

Column: NIHMS1941929-supplement-5.xlsx-GO_NOLS_independent_genes-Unnamed_13; NIHMS1941929-supplement-5.xlsx-GO_NOLS_independent_genes-Unnamed_14
Caption: of ZNF692 interactors are ribosomal proteins and rRNA processing factors (Figures 4G and S4E–S4H; **Table S3**)
Genes (6): MRPS17, MRPS2, MRPS21, MRPS26, MRPS27, MRPS5

Column: NIHMS1941929-supplement-5.xlsx-GO_NOLS_independent_genes-Unnamed_15
Caption: of ZNF692 interactors are ribosomal proteins and rRNA processing factors (Figures 4G and S4E–S4H; **Table S3**)
Genes (12): CWC15, EXOSC2, GNB1, INO80E, MAGOHB, NDUFB4, POLR2H, PSMC6, RBX1, RPN1, TAF10, XRCC5

Column: NIHMS1941929-supplement-5.xlsx-GO_NOLS_independent_genes-Unnamed_17
Caption: of ZNF692 interactors are ribosomal proteins and rRNA processing factors (Figures 4G and S4E–S4H; **Table S3**)
Genes (11): CREB1, CWC15, EXOSC2, INO80E, JUNB, MAFF, MAGOHB, POLR2H, RANBP1, TAF10, XRCC5

Column: NIHMS1941929-supplement-5.xlsx-GO_NOLS_independent_genes-Unnamed_20
Caption: of ZNF692 interactors are ribosomal proteins and rRNA processing factors (Figures 4G and S4E–S4H; **Table S3**)
Genes (8): CSNK1A1, DNAJA3, DNAJB6, EMD, LRPPRC, PABPC4, POLDIP3, SMN1

Column: NIHMS1941929-supplement-5.xlsx-GO_NOLS_independent_genes-Unnamed_22
Caption: of ZNF692 interactors are ribosomal proteins and rRNA processing factors (Figures 4G and S4E–S4H; **Table S3**)
Genes (8): EXOSC2, INO80E, MRPS27, POLR2H, SRP19, TIMM44, XRCC5, ZNF692

Column: NIHMS1941929-supplement-4.xlsx-gene_all0_76pvalue0_001-orange_upregulated
Caption: However, our RNA-seq comparing control and ZNF692 KO DLD1 cells (Figures S2G and S2H; **Table S2**)
Genes (826): AARS1, ABCA12, ABCG1, ABO, ABT1, ACACB, ACE, ACSL6, ACTR3B, ADISSP, ADM2, AEBP2, AEN, AFF1, AFF4, AHR, AIF1L, AKAP9, AKNA, AKT1, ALDH3B2, ALDOC, ALG1, ALG12, ALG14, ALG3, ALG8, AMD1, ANAPC15, ANK3, ANKRA2, ANKRD11, APC, APLF, APOBEC3F, APOL6, ARFIP2, ARHGAP21, ARHGAP28, ARHGAP32, ARHGEF2, ARID1A, ARID5B, ARMC6, ARRDC3, ARRDC4, ASF1B, ATAD3B, ATN1, ATOSA, ATP2A3, ATP5MC1, ATP5ME, ATP5MK, ATP6V0A2, ATP6V0B, ATP8B2, ATXN1, ATXN2L, AVIL, B3GALT4, B3GALT9, B4GALT2, B9D2, BAHCC1, BATF, BAZ2B, BBS12, BCL9L, BCLAF3, BCOR, BID, BLTP3A, BMF, BMX, BNIP3, BNIP3L, BNIP5, BPTF, BRD4, BRMS1, BTBD8, C19orf47, C1GALT1C1, C1QTNF2, C1orf116, C2orf76, C4BPB, CA12, CA2, CAPN5, CARF, CARS1, CBLN2, CBX4, CCDC167, CCDC186, CCDC3, CCDC85B, CCDC86, CCN1, CCND3, CCNE1, CCNE2, CCNG2, CCNK, CCNQ, CCPG1, CD2AP, CD320, CD83, CDC25A, CDC26, CDK18, CDK19, CDK2, CDKN2B, CELSR2, CELSR3, CENPF, CENPM, CENPV, CENPX, CEP120, CEP250, CEP350, CGN, CHD3, CHD6, CHD7, CHKA, CHORDC1, CHPF2, CHRDL1, CHRNA5, CILK1, CISD3, CIT, CKAP2L, CKAP5, CLDN2, CLEC11A, CLIC3, CLIC4, CLIP2, CLN6, CLPTM1L, CLSTN2, CMC2, CMIP, CMKLR2, CNNM3, CNOT12, COA3, COL17A1, COPRS, COPS9, COX17, COXFA4L2, CPA4, CPEB2, CRACD, CRACDL, CREBBP, CREBRF, CRELD2, CRMP1, CTNS, CTU2, CUX1, CXCL2, CYB561, CYB561A3, CYB561D2, DAD1, DAPP1, DCTPP1, DDX39A, DDX5, DEGS1, DEPDC1, DEPTOR, DGKA, DHCR24, DHCR7, DHRS13, DHX34, DLX3, DLX4, DNAJA1, DOHH, DOLK, DOLPP1, DPH2, DPH7, DPM3, DSP, DTYMK, DUSP2, DYNC2H1, E2F1, EBP, EEF1AKMT4, EEF2KMT, EI24, ELOF1, EP300, ERBIN, ERN1, ERVMER34-1, ESRP1, ETV1, ETV5, ETV6, EVPL, EXOSC2, EXOSC4, EXOSC5, FAM107B, FAM117B, FAM193A, FAM241B, FAM89A, FARSA, FASTKD4, FBXO11, FBXO32, FCHO2, FEN1, FKBP11, FKBP4, FLNB, FLVCR1, FMN1, FN3KRP, FOXK1, FOXN1, FRMD3, FSBP, FYCO1, GAB2, GAL, GALR2, GARS1, GATAD2B, GDPD3, GEMIN4, GET4, GINS2, GLA, GMPPB, GNB1L, GPATCH8, GPCPD1, GPHRA, GRB10, GRWD1, GSE1, GTF2A2, GTPBP2, H1-0, H3C12, HAS3, HBP1, HECA, HEPACAM2, HES2, HIPK2, HM13, HMOX2, HNRNPUL2, HOOK3, HR, HRAS, HSD3B1, HSD3B7, HSPA8, HSPBP1, HSPG2, ICAM2, IDH3A, IFIT2, IFRD1, IFRD2, IFT25, IFT70A, IFT74, IFT80, IGF2BP3, IL15, IL17RB, IL1R2, IL33, IMP3, IMPDH1, INHBE, INO80E, INPP5J, IQGAP3, IQSEC2, IRAG2, IRAK1, IRS2, ISOC2, ITGA2, ITGAE, ITGB1BP1, ITGB6, JAGN1, JDP2, JMJD4, JMJD6, JMY, JRKL, KANSL1L, KAT6B, KCNV1, KDM5B, KDM6B, KIAA1217, KIAA2013, KIF13B, KIF1A, KIF21B, KLF11, KLF7, KLF9, KLHL21, KLHL24, KMT2A, KNDC1, KNL1, KRT10, KRT16, KRT34, LAMB3, LAMTOR4, LAMTOR5, LARP1, LCA5, LCMT2, LENG8, LMF1, LONRF1, LOXL3, LPCAT1, LPP, LSM1, LSM10, LSM7, LUC7L, LYAR, LYPLA2, LYSET, LZTFL1, MAB21L4, MAGEA6, MAGI1, MAML2, MANEAL, MANF, MAP2K6, MAP4, MAP7D2, MARS2, MAST4, MBD6, MBNL2, MCOLN1, MCRIP2, MCTP1, MED11, MED12, MED22, METTL1, METTL27, MFSD12, MFSD2A, MGAT1, MGAT2, MIA2, MICA, MIDEAS, MIDN, MIGA2, MKI67, MKX, MOB3A, MOGS, MON1A, MPDU1, MPV17L2, MRM1, MRPL12, MRPL18, MRPL20, MRPL27, MRPL36, MRPL41, MRPL49, MRPL51, MRPL52, MRPL55, MRPS11, MRPS12, MRPS2, MRPS23, MRPS26, MRPS28, MRPS34, MRTO4, MSTN, MTFP1, MTHFD2, MTSS1, MUC1, MVK, MYH14, MYH9, MYO10, N4BP2, NAALADL2, NATD1, NAV2, NBEA, NCAM1, NCKAP5L, NCLN, NCOA2, NCOA6, NCOA7, NCOR1, NCS1, NDRG1, NDUFAF4, NDUFAF8, NEB, NEDD8-MDP1, NHS, NHSL1, NIBAN1, NIPBL, NME1-NME2, NMU, NOP16, NOS2, NOTCH3, NPTX2, NR1D1, NR1D2, NR2C2AP, NRCAM, NRSN2, NTMT1, NUDT16L1, NUMA1, NUP85, NUPR1, NXT1, OAZ2, ODF2L, OFD1, OPHN1, ORAI1, ORMDL2, OSBPL6, OSBPL7, OTUD1, P2RX5, P3H2, PALM3, PAQR4, PAQR8, PARD3B, PARP8, PASK, PBXIP1, PCK2, PCM1, PCMTD1, PCMTD2, PCNA, PCNX2, PCP4, PDCD4, PDK4, PDXP, PEA15, PELI2, PF4, PGM5, PHACTR4, PHF12, PHF21A, PHF3, PHF5A, PI3, PIGG, PIGL, PIGU, PIGW, PKD1, PKP1, PLCB4, PLCG2, PLD1, PLEKHA6, PLEKHG1, PLSCR4, PLXNB3, PMM2, PNP, POLA2, POLE3, POLE4, POLI, POLR2F, POLR2I, POLR2L, POLR3H, POLR3K, POMGNT2, POP5, POP7, PPIF, PPL, PPP1R12B, PPP1R14B, PPP1R9A, PRADC1, PRDX4, PREB, PRELID1, PRKAR1B, PRKG2, PRMT7, PROSER3, PROX1, PRPF38B, PRRC2B, PRX, PSAT1, PSPH, PTDSS1, PTDSS2, PTGER2, PTPN13, PTRH2, PUSL1, PYCR3, PYROXD1, R3HDM2, RAB5IF, RABEPK, RAPGEF2, RARRES2, RASSF6, RASSF9, RB1CC1, RBM43, RBX1, RCE1, RELN, RELT, RERE, REST, REX1BD, RFX1, RFX3, RFX7, RGL3, RHOD, RIOK3, RNASET2, ROCK2, RPL17, RPS19BP1, RPS6KA4, RPUSD1, RRBP1, RREB1, RRP7A, RRP9, RSF1, RUNX2, S100A13, SAC3D1, SACK1E, SAMD9, SASH1, SATB1, SBK1, SCAMP3, SCARA3, SCFD2, SCML1, SDC1, SDF2, SDF2L1, SECISBP2L, SELENOO, SEPSECS, SERPINB5, SESN3, SETD1B, SF3B5, SFN, SGO2, SGTA, SH2B3, SH3RF3, SIGMAR1, SIPA1L3, SIVA1, SKIL, SKP2, SLC10A3, SLC16A10, SLC16A4, SLC19A1, SLC1A3, SLC22A11, SLC24A1, SLC25A19, SLC25A29, SLC25A32, SLC27A4, SLC29A1, SLC31A2, SLC35A2, SLC35B1, SLC35B2, SLC35D3, SLC38A12, SLC39A4, SLC46A1, SLC4A5, SLC52A2, SLC5A6, SLC61A1, SLC6A9, SLC7A11, SLC7A6, SLCO4A1, SLIT1, SLX4, SMAD9, SMARCC2, SMIM14, SMYD5, SNRNP25, SNRPG, SOS1, SOS2, SOX9, SPATA7, SPEN, SPTAN1, SPTB, SPTSSB, SRCIN1, SRGAP1, SRM, SRSF2, SSNA1, SSR2, ST6GALNAC2, STEAP2, STEAP4, STIMATE, SUGCT, SULT1C3, SURF2, SURF4, SUV39H1, SV2A, SVIL, SWI5, SWT1, SYN2, SYNE2, SYNGR2, SYNPO, SYTL5, SZT2, TACC2, TAOK3, TATDN2, TCOF1, TCP11L2, TEDC2, TELO2, TEP1, TGM1, THAP7, THEM6, THRAP3, TIMCC, TIMM10, TIMM13, TIMM17A, TIMM21, TIMM8A, TIMM8B, TLCD3A, TLK1, TLN1, TM9SF1, TMED3, TMED9, TMEM109, TMEM11, TMEM120B, TMEM138, TMEM147, TMEM154, TMEM177, TMEM201, TMEM208, TMEM222, TMEM41A, TMEM52, TMEM97, TMOD2, TMSB4Y, TMX2, TNIK, TNKS, TNNC1, TNRC18, TNRC6C, TNS2, TOM1L2, TOMM40, TOMM5, TOR3A, TP53INP1, TP53INP2, TPM1, TRAF2, TRANK1, TRAPPC2L, TRERF1, TREX2, TRIAP1, TRIM2, TRIQK, TRMT1, TRMT112, TRMT61A, TRMU, TRPM2, TSC22D3, TSHZ1, TSPAN4, TTC38, TTC39B, TTLL1, TTLL12, TUBA4A, TUBB4B, TUBB6, TUBE1, TUSC2, TXNIP, TXNL4A, UACA, UAP1L1, UBE2QL1, UBIAD1, UFSP1, UGT1A1, UGT1A5, ULBP1, ULK1, UMPS, UNG, UQCC3, UQCC4, UQCC5, URB2, USP53, VLDLR, VPS13C, WASL, WDR4, WDR5, WDR72, WDR77, WNK1, WNT10B, WRAP53, XKR8, XPOT, XRCC3, YPEL1, YPEL2, YPEL3, YPEL5, YRDC, ZBED3, ZBTB38, ZBTB41, ZC3H4, ZC3H6, ZFHX2, ZFHX3, ZFP90, ZKSCAN1, ZMYND19, ZMYND8, ZNF181, ZNF292, ZNF33B, ZNF362, ZNF449, ZNF516, ZNF518A, ZNF576, ZNF593, ZNF608, ZNF609, ZNF629, ZNRD2, ZSCAN30, ZSWIM4

Column: NIHMS1941929-supplement-4.xlsx-GO_Upregulated-Unnamed_2
Caption: However, our RNA-seq comparing control and ZNF692 KO DLD1 cells (Figures S2G and S2H; **Table S2**)
Genes (409): ABT1, ACTR3B, ADISSP, AEN, AIF1L, AKT1, ALG1, ALG12, ALG14, ALG3, ALG8, AMD1, ANAPC15, ARFIP2, ARMC6, ASF1B, ATAD3B, ATP5MC1, ATP5ME, ATP5MK, ATP6V0A2, ATP6V0B, B4GALT2, B9D2, BATF, BID, BRMS1, C19orf47, C1GALT1C1, C1QTNF2, C2orf76, C4BPB, CA12, CA2, CCDC167, CCDC3, CCDC85B, CCDC86, CCN1, CCND3, CCNE1, CCNE2, CCNQ, CD320, CD83, CDC25A, CDC26, CDK2, CENPM, CENPV, CENPX, CHKA, CHORDC1, CHPF2, CHRNA5, CISD3, CLDN2, CLEC11A, CLN6, CLPTM1L, CMC2, CNNM3, COA3, COPRS, COPS9, COX17, CPA4, CRELD2, CTNS, CTU2, CXCL2, CYB561, CYB561A3, CYB561D2, DAD1, DCTPP1, DDX39A, DDX5, DEGS1, DHCR24, DHCR7, DHRS13, DHX34, DNAJA1, DOHH, DOLK, DOLPP1, DPH2, DPH7, DPM3, DTYMK, DUSP2, E2F1, EBP, EEF1AKMT4, EEF2KMT, EI24, ELOF1, ERVMER34-1, EXOSC2, EXOSC4, EXOSC5, FAM241B, FAM89A, FARSA, FASTKD4, FEN1, FKBP11, FKBP4, FLVCR1, FN3KRP, GAL, GALR2, GDPD3, GEMIN4, GET4, GINS2, GLA, GMPPB, GNB1L, GPHRA, GRWD1, GTF2A2, H3C12, HAS3, HM13, HMOX2, HRAS, HSD3B1, HSD3B7, HSPA8, HSPBP1, ICAM2, IDH3A, IFRD2, IFT25, IL17RB, IL1R2, IMP3, IMPDH1, INO80E, IRAK1, ISOC2, ITGAE, ITGB1BP1, JAGN1, JMJD4, JMJD6, KCNV1, KIAA2013, KLHL21, KRT10, KRT34, LAMTOR4, LAMTOR5, LCMT2, LMF1, LOXL3, LPCAT1, LSM1, LSM10, LSM7, LUC7L, LYAR, LYPLA2, LYSET, MAB21L4, MANEAL, MANF, MARS2, MCOLN1, MCRIP2, MED11, MED22, METTL1, MFSD12, MFSD2A, MGAT1, MGAT2, MICA, MIGA2, MOGS, MON1A, MPDU1, MPV17L2, MRM1, MRPL12, MRPL18, MRPL20, MRPL27, MRPL36, MRPL41, MRPL49, MRPL51, MRPL52, MRPL55, MRPS11, MRPS12, MRPS2, MRPS23, MRPS26, MRPS28, MRPS34, MRTO4, MTFP1, MVK, NCLN, NCS1, NDUFAF4, NDUFAF8, NEDD8-MDP1, NME1-NME2, NMU, NOP16, NPTX2, NR2C2AP, NTMT1, NUDT16L1, NUP85, NXT1, OAZ2, ORAI1, ORMDL2, P2RX5, P3H2, PAQR4, PASK, PCNA, PCP4, PDXP, PEA15, PF4, PHF5A, PI3, PIGG, PIGL, PIGU, PIGW, PMM2, PNP, POLA2, POLE3, POLE4, POLR2F, POLR2I, POLR2L, POLR3H, POLR3K, POMGNT2, POP5, POP7, PPIF, PPP1R14B, PRADC1, PRDX4, PREB, PRELID1, PRKAR1B, PRMT7, PRPF38B, PTDSS1, PTDSS2, PTGER2, PTRH2, PUSL1, PYCR3, RAB5IF, RABEPK, RARRES2, RBX1, RCE1, RELT, REX1BD, RHOD, RNASET2, RPL17, RPS19BP1, RPS6KA4, RPUSD1, RRP7A, RRP9, S100A13, SAC3D1, SCAMP3, SCARA3, SCFD2, SCML1, SDC1, SDF2, SDF2L1, SELENOO, SF3B5, SFN, SGTA, SIGMAR1, SIVA1, SKP2, SLC10A3, SLC16A10, SLC19A1, SLC1A3, SLC25A19, SLC25A29, SLC25A32, SLC27A4, SLC29A1, SLC31A2, SLC35A2, SLC35B1, SLC35B2, SLC35D3, SLC38A12, SLC39A4, SLC46A1, SLC52A2, SLC5A6, SLC61A1, SLC7A6, SLCO4A1, SMYD5, SNRNP25, SNRPG, SRM, SRSF2, SSNA1, SSR2, STIMATE, SUGCT, SURF2, SURF4, SUV39H1, SWI5, SYNGR2, TATDN2, TEDC2, TELO2, TGM1, THAP7, THEM6, TIMCC, TIMM10, TIMM13, TIMM17A, TIMM21, TIMM8A, TIMM8B, TLCD3A, TM9SF1, TMED3, TMED9, TMEM109, TMEM11, TMEM120B, TMEM138, TMEM147, TMEM177, TMEM201, TMEM208, TMEM222, TMEM41A, TMEM52, TMEM97, TMSB4Y, TMX2, TNNC1, TOMM40, TOMM5, TOR3A, TPM1, TRAF2, TRAPPC2L, TREX2, TRIAP1, TRMT1, TRMT112, TRMT61A, TRMU, TRPM2, TSPAN4, TTC38, TTLL12, TUBA4A, TUBB4B, TUBB6, TUSC2, TXNL4A, UAP1L1, UBIAD1, UFSP1, UGT1A1, UGT1A5, UMPS, UNG, UQCC3, UQCC4, UQCC5, URB2, WDR4, WDR5, WDR77, WNT10B, WRAP53, XKR8, XRCC3, YRDC, ZMYND19, ZNF576, ZNF593, ZNRD2
